Paper: PMC9780239
Gene lists read by software from the paper's tables and supplementary files (Rummagene). Names were converted to human gene symbols, whatever the organism studied; row order is not kept.

Column: 41598_2022_Article_26678.nxml--Injury_level
Caption: Fifteen participants with SCI (mean age: 43.7 ± **1**)  Demographic and injury characteristicsC4C5T1C2C6C3T6T4
Genes (7): CD1A C6 C4A C5 C2 CD4 C3
